Source: Rummagene, which extracts columns of genes from supplementary tables. Genes are given as human symbols even where the study used another organism, and not in the table's order.

Genes (8): SUSD3, SEC22B, ATP11A, C4A, RHOBTB1, ZNF302, CLSTN2, ZNF468
Column: v1.xml-Table_2-Jointly_significant

Paper: PMC8415425
